Paper: PMC6698063
Gene lists read by software from the paper's tables and supplementary files (Rummagene). Names were converted to human gene symbols, whatever the organism studied; row order is not kept.

Column: amjcaserep-20-1175.nxml--Unnamed_0
Caption: to that of a few large case series of epithelioid-MPNST published worldwide (presented in **Table 2**)  Immunophenotypic characteristics of epithelioid-MPNST: Comparison of present 2 cases with the largest series published in the literatureSiteNumber of casesAntibody positivityS-100NSEINI-1GFAPHMB45MDM2TP53CD117DOG1Melan APancytokeratinCD34SMAEMADesminLCA
Genes (10): SMN1, CD34, KIT, GFAP, PMEL, SMARCB1, ANO1, ENO2, MDM2, TP53
